Paper: PMC9018183
Source: Rummagene, which extracts columns of genes from supplementary tables. Genes are given as human symbols even where the study used another organism, and not in the table's order.

Column: JIR2022-1793005.nxml--Variables
Caption: was selected from these ECM hub genes since it had the highest importance value (**Table 1**)  The importance values in the GLM machine learning modelFSTL1GradeMMP11StageSULF1COL10A1AgeGenderCOL5A3CTHRC1
Genes (6): COL10A1, COL5A3, CTHRC1, FSTL1, MMP11, SULF1
